Gene lists read by software from the paper's tables and supplementary files (Rummagene). Names were converted to human gene symbols, whatever the organism studied; row order is not kept.

Genes (187): ABL2 ACO2 AGAP3 AGMAT AIFM2 ALDH6A1 ALS2CL ANGEL2 AP4S1 APOLD1 ARMC7 ASB1 ATL3 ATP1A2 ATP2A2 ATP2B2 ATXN1 ATXN3 ATXN7L3 BCAS3 BCL6 BSND CA12 CBFA2T2 CBX5 CDHR1 CHP1 CLCC1 CLIP2 CLMN CPSF2 CRX CXCR1 CYB561D1 DAGLA DCDC2 DCUN1D4 DHDDS DTX3L EIF4EBP2 EMP2 EPB41L5 EPM2A EPOP FBXO28 FER FJX1 FNBP1 FOXK1 FRMD1 GATAD2B GCSAML GFOD2 GGA2 GJC1 GOLGA3 GPANK1 GPI GPR55 GTPBP4 HBS1L HFE HLA-DOA IL17RD INPP5E IQCK IRAK3 IREB2 ITGA6 KAZN KCND1 KCTD10 KCTD2 KIAA0232 KIF1C KIF3B KLHL14 KLK12 KPNA1 L3MBTL4 LEPR LGALS8 LMX1B LPP MAGT1 MAP2K4 MAPK4 MDM2 MED28 MEGF8 MEIS3 MPP7 MSC MTHFR MTHFSD MYCT1 NAT14 NEDD9 NEK8 NETO2 NKAIN3 NOL9 NOVA2 NPC1 NR6A1 NRGN NUDT4 OLFML2A ONECUT2 PARP11 PAX8 PBX3 PGPEP1 PHKG2 PIAS2 PITX1 POLR1A POLR2J2 POPDC1 PPFIA4 PPP1R11 PRICKLE2 PRKAR2A PTK6 PTPRF RAB21 RAB22A RASSF3 RFT1 RIMS4 RNASEH2C RNF144A RPL37 RUNDC3B SCN8A SDC1 SEPTIN7 SERPINB1 SERPINB9 SFRP1 SGSM2 SH3BP2 SH3PXD2B SIAH3 SIX1 SKI SLC25A2 SLC30A7 SLC6A20 SMC1A SOX11 SRGAP1 STK32A SV2C SYN3 SYT7 TAF8 TARBP2 TCTN2 TMEM154 TMEM192 TNFRSF11A TOR1AIP2 TOX4 TPTE2 TRAF3IP2 TTC9 UBFD1 UNC5C UTP20 VAMP2 VENTX VSIG1 WDR4 WHAMM WNT7A XRCC3 YEATS2 YIPF4 YPEL5 ZC3H4 ZFX ZNF101 ZNF431 ZNF587 ZNF791 ZNF844
Column: 41598_2025_27270_MOESM1_ESM.xlsx-S6_miR_Targets-Suppl_Table_S6; 41598_2025_27270_MOESM1_ESM.xlsx-S6_miR_Targets-Unnamed_2

Genes (937): AACS AAK1 AASDHPPT ABCA3 ABCC2 ABCD2 ABHD2 ABL2 ABLIM1 ABRA ACAP2 ACIN1 ACOT9 ACOX1 ACSL6 ACTR3 ADAM10 ADAM28 ADAM9 ADARB1 ADAT2 ADD2 ADNP2 ADO AFF1 AGAP1 AGK AGL AGMAT AGO2 AGPAT5 AIF1L AKT3 ALDH1L2 ALDH5A1 ALKBH8 ALS2 AMPD3 ANK2 ANKRD13C ANO3 AP3M2 APC AQR ARHGAP42 ARHGEF12 ARHGEF39 ARHGEF7 ARL10 ARL15 ARL6IP1 ARPP19 ASPH ATCAY ATG2A ATM ATP13A3 ATP2A2 ATP6AP2 ATP6V1G1 ATRNL1 AUNIP AXL B3GALT5 B4GALT1 BACH2 BAG4 BBS7 BCL11A BCL2L11 BEND4 BMPER BMPR2 BNC1 BPTF BRMS1L BRWD1 BRWD3 BTAF1 BTBD3 BTF3L4 C1orf216 C1orf35 C2CD4A CABIN1 CACNA2D1 CACNG8 CALCOCO2 CALCRL CAPZA1 CASP7 CASP8 CASP9 CBFB CBL CBS CCDC120 CCDC144A CCDC152 CCDC43 CCDC47 CCNA2 CCND2 CCNG1 CCNJ CCR2 CCR6 CCSER1 CD164 CD2AP CD36 CD83 CDC123 CDC42EP3 CDC42EP4 CDC50B CDH12 CDH6 CDK15 CDK19 CDK5R1 CDO1 CDR2 CEACAM8 CEBPB CELF4 CENPP CFTR CH25H CHD9 CHRNA4 CLASP2 CLMP CLOCK CLVS2 CMTM6 CNKSR3 CNR2 CNTNAP3 COL10A1 COPA COPS7A COQ10B COXFA4L3 CPNE4 CREB1 CRISPLD1 CRISPLD2 CSDE1 CSNK1G3 CSRNP3 CSRP1 CTBP2 CTNNA1 CUX1 CUX2 CXADR CXCL13 CYB5B CYB5D1 CYTIP DCAF17 DCAF5 DCDC1 DCTN5 DDHD1 DDI2 DDIT3 DDX6 DENND5B DGKE DGKH DHX33 DLAT DLX5 DNAJB7 DNAJC18 DNAJC27 DNAL1 DNMBP DPY19L4 DQX1 DSC3 DSCAML1 DSE DSTYK DUSP18 DYRK2 DZIP1 E2F3 EBF2 EEF1A1 EFNA4 EHD1 EHD4 EHHADH EIF1B EIF2B1 EIF4B EIF4G2 ELF1 ELK3 ELMOD2 ELOVL7 EML1 EN2 ENAH ENOX1 ENOX2 ENPEP ENPP3 ENTPD1 EPB41L5 EPHA5 ERCC4 ERGIC1 ERP29 ESM1 ESR2 ETV1 EVA1C EXOC8 EYA4 EZR F9 FAM117B FAM131B FAM133A FAM217B FAM3C FAM91A1 FANCA FANCM FAT3 FAXC FBXO11 FBXO22 FBXO28 FEM1B FEM1C FERMT2 FGF2 FGFR1 FLG2 FLRT2 FMN1 FNDC3B FOXG1 FOXJ3 FOXK1 FOXP1 FTO FUNDC2 FZD3 GAB1 GABPB1 GABRA4 GABRG1 GAL3ST4 GALNT4 GALNT7 GALNTL6 GCG GGPS1 GIMAP2 GINS1 GIT1 GLE1 GLI2 GLIPR1 GLRA3 GLS GMNC GMNN GNAS GNAT1 GNG12 GORASP1 GOSR1 GPC4 GPC6 GPD1L GPR180 GPR26 GPX1 GRID2 GRIK2 GRIK3 GRIK5 GRIN2A GRIN3A GRM3 GRM5 GSN GSTM3 GTF2F1 GTF2H5 HAS2 HAUS2 HAUS6 HBEGF HBS1L HCFC2 HCN1 HDDC2 HDX HEPHL1 HERPUD1 HES5 HFE HFM1 HGF HIF1A HIF1AN HIPK2 HLCS HMGB1 HMGCS1 HNRNPA0 HNRNPF HOMER3 HOXC8 HP1BP3 HPSE2 HSD11B1 HSPA5 HSPB7 HTR2C HUNK HYCC2 IARS2 ICE2 IDS IFFO2 IFNA1 IFNA8 IFNAR2 IGF1R IGSF3 IGSF9B IKZF2 IL20RA IL2RA IL7 IL7R INA ING3 ING5 INO80D INSIG2 IPMK IPO7 IPPK IQGAP1 IQGAP2 IREB2 IRF4 IRF6 IRGQ ITGB8 ITPKB ITPR1 ITSN1 IYD JAKMIP2 JAKMIP3 JARID2 JMY KAT2B KBTBD6 KCNAB3 KCNC2 KCNS2 KCTD20 KDM2A KHDRBS3 KIAA0232 KIAA0825 KIAA1143 KIF24 KIF3A KIF5C KIF6 KL KLF12 KLF15 KLF17 KLHDC9 KLHL15 KLHL36 KMT2D KPNA4 KPNB1 KREMEN1 LAMC1 LAYN LCT LEPR LEPROT LGALSL LHFPL2 LIN9 LIPG LIPH LMBR1 LNPEP LONP2 LONRF1 LRAT LRIG2 LRP12 LRP2 LRPPRC LRRC15 LRRC58 LTBP2 LUZP1 LYST MACROD2 MAD2L1 MAGEH1 MALT1 MAN1C1 MAP1B MAP2K1 MAP2K6 MAPK1 MASP1 MBD4 MBD5 MBL2 MBLAC2 MBTPS2 MDFIC MDM4 MED1 MED13 MED7 MEF2D MEGF11 MELK MEPE METTL21A MFAP5 MFSD6 MGA MIPOL1 MIS18BP1 MKLN1 MKNK2 MLLT10 MOB1B MRPL51 MRPL52 MSANTD3 MSANTD4 MT1X MT2A MTFR1 MTMR12 MTMR3 MTR MYCBP MYH9 MYSM1 N4BP1 NAA50 NABP1 NALCN NAPEPLD NCDN NDC1 NDNF NDRG3 NDST1 NDUFA10 NDUFS3 NEDD4 NEK11 NETO2 NF2 NFAM1 NFIA NFIB NFKBIZ NFX1 NFYC NIP7 NIPA2 NIPAL1 NLGN4X NME2 NME5 NMNAT1 NNT NOM1 NPNT NRIP1 NRP1 NRXN3 NSD1 NSG1 NSUN3 NT5DC3 NUDCD3 NUFIP2 NUP160 NUP205 NUP43 NUS1 OLFM3 OPALIN OR6A2 ORC2 ORC4 OSBPL10 OSMR OTUD1 OTUD3 P2RY2 PA2G4 PAF1 PANK2 PANK3 PARD6B PARP11 PATZ1 PAX3 PAX6 PCDH12 PCDH17 PCDHA4 PCDHB12 PCMTD1 PCSK5 PCYT1A PDCD2 PDE3A PDE4DIP PDE8A PDGFRA PDIA6 PDK3 PDP2 PDS5A PEX12 PEX19 PEX5L PFKFB2 PGAM5 PGAP1 PGPEP1 PGR PGRMC2 PHF21B PHLPP2 PI15 PIK3CB PIK3R1 PIP4K2A PITPNM2 PKNOX1 PLAG1 PLEKHA5 PLEKHM3 PLK4 PLXDC2 PLXNA4 PMEPA1 POLK POLQ POLR3G POMT2 PON2 POP1 POTEG POTEM PPIL3 PPIP5K2 PPM1A PPM1L PPP1R10 PPP1R16B PPP1R3F PPTC7 PRELID2 PRKACB PRKCE PRKCH PRKCI PRKD1 PRLR PRMT5 PRRG4 PRSS35 PSMA5 PSMD10 PSMD12 PTBP3 PTCD3 PTHLH PTMA PTPRN2 PTPRT PUM2 PURB PUS7 PXDC1 PXMP4 PYGO1 PYROXD1 QKI RAB10 RAB11FIP1 RAB15 RAB1A RAB27A RAB30 RAB3B RAB3IP RAB9B RABGEF1 RABIF RAP2A RB1CC1 RBBP9 RBL1 RBM18 RBM41 RBM47 RBMS1 RCAN3 RCBTB1 REEP3 RFK RFTN2 RGS1 RGS9BP RHBDL2 RHOA RHOH RICTOR RNF112 RNF135 RNF144B RNF168 RNF20 RPGRIP1L RPH3AL RPL37A RPS6KA5 RPTN RRAGD RRP7A RRP8 RUVBL1 RYBP SALL1 SAMD5 SAMD8 SAMHD1 SAR1A SBNO1 SCIMP SCML2 SCN9A SDHD SEC24A SEMA3D SEMA3E SEMA4C SENP2 SEPTIN7 SERAC1 SERINC3 SERPINB9 SET SETD7 SFPQ SGK3 SGMS1 SGPP2 SH3BP5 SHOC2 SIDT2 SIK2 SIM1 SIX4 SKA2 SLAIN2 SLC10A1 SLC15A2 SLC16A10 SLC16A4 SLC23A1 SLC25A14 SLC25A16 SLC25A29 SLC25A42 SLC25A43 SLC2A1 SLC2A10 SLC2A12 SLC2A5 SLC30A9 SLC31A1 SLC34A2 SLC35E1 SLC35E2B SLC35G1 SLC35G2 SLC38A2 SLC39A10 SLC39A9 SLC44A1 SLC4A10 SLC4A4 SLC6A1 SLC6A15 SLC6A20 SLC7A11 SLC7A2 SLC9A7 SLCO3A1 SLCO4C1 SLIT2 SLITRK6 SLK SMAD2 SMAD4 SMAP1 SMARCA2 SMOC1 SNRPB SNX22 SNX27 SORBS2 SORD SPAG9 SPATA2 SPDYE3 SPTLC2 SREK1IP1 SRGAP3 SRP72 SRPK1 SRRT SRSF1 SRSF10 ST6GAL2 ST6GALNAC3 STARD13 STC1 STK3 STRN STRN3 STX12 STX1B STXBP6 SUGT1 SULF1 SVIP SYNGR1 SYNRG SYT4 SYT6 SZT2 TAL1 TAOK1 TARDBP TBC1D16 TBL1XR1 TCEANC TDO2 TDRD1 TET1 TEX261 TEX9 TFAM TFCP2L1 TFDP2 TFPI TGFA TGFBR1 TGFBR3 TGFBRAP1 THAP1 THAP6 TIAL1 TIAM1 TIFA TIMM8A TLL1 TM9SF4 TMCO1 TMEM120B TMEM132B TMEM168 TMEM236 TMEM245 TMEM33 TMOD2 TMTC4 TNFAIP6 TNFRSF13C TNFSF8 TNKS2 TNRC6B TOB2 TOMM20 TP53INP2 TPD52 TRAM2 TRAPPC11 TRDMT1 TRIM13 TRIM22 TRIM60 TRRAP TRUB2 TSC22D3 TSHZ2 TSLIG3A TSN TSPAN2 TTC33 TTYH3 TUBB4A TYW5 UAP1L1 UBASH3B UBE2A UBE2D2 UBE2K UBE2W UBN2 UBTD2 UBXN2B UFM1 UGT8 UQCC3 UQCRH USP38 USP49 USP53 UST VANGL1 VASP VBP1 VMA21 VNN1 VPS29 VPS37B VPS54 VSIG1 WDFY1 WDR17 WDR77 WIPF1 WIPI2 WNT2B WWTR1 XKR4 XPO4 XPR1 XRN1 YWHAZ ZBTB10 ZBTB40 ZBTB7A ZBTB8B ZC3H12B ZC3H12C ZC3H4 ZCCHC7 ZDHHC24 ZDHHC7 ZFHX3 ZFP14 ZFP3 ZFP69B ZFP82 ZFR ZMAT3 ZMYND11 ZNF101 ZNF107 ZNF140 ZNF148 ZNF154 ZNF160 ZNF169 ZNF230 ZNF250 ZNF253 ZNF254 ZNF264 ZNF266 ZNF268 ZNF275 ZNF277 ZNF354B ZNF37A ZNF426 ZNF430 ZNF439 ZNF440 ZNF454 ZNF485 ZNF492 ZNF544 ZNF548 ZNF550 ZNF557 ZNF559 ZNF566 ZNF567 ZNF585B ZNF594 ZNF615 ZNF623 ZNF629 ZNF667 ZNF682 ZNF699 ZNF740 ZNF780A ZNF791 ZNF80 ZNF81 ZNF844 ZNRF3 ZSCAN29 ZSCAN30 ZSWIM5 ZYG11A ZYG11B
Column: 41598_2025_27270_MOESM1_ESM.xlsx-S6_miR_Targets-Unnamed_11; 41598_2025_27270_MOESM1_ESM.xlsx-S6_miR_Targets-Unnamed_13

Genes (946): AAK1 AASDHPPT ABCC9 ABHD15 ABHD18 ABHD2 ABL2 ABLIM1 ABT1 ACAD8 ACAP2 ACER2 ACOT9 ACOX1 ACTG1 ACVR1C ADAM28 ADAMTS4 ADAR ADH5 ADM2 ADO ADPRH AFF3 AFP AGMAT AGO1 AHCYL2 AHR AKAP11 AKAP6 AKIP1 ALDH1A3 ALS2 ANTXR1 ANXA11 AP3M1 AP3M2 API5 APOL1 APOLD1 ARHGEF12 ARHGEF5 ARIH2 ARL10 ARL6IP1 ARPP19 ARRDC3 ASB14 ASCC3 ATCAY ATL1 ATM ATMIN ATP11A ATP13A3 ATP1A2 ATP6AP2 ATP7A ATP9A ATRNL1 ATXN1 ATXN1L ATXN2 AUTS2 AVL9 AZI2 B2M BAALC BCL11B BCL2L14 BCL2L15 BCL7B BFAR BKGD BLMH BLOC1S3 BMS1 BNIP2 BNIP3 BRAT1 BRD2 BRI3BP BRMS1L BROX BTBD7 BTLA BTRC C14orf119 C21orf91 C6orf132 CA13 CACHD1 CACNB1 CACNB4 CACNG8 CALCOCO2 CALD1 CAMK1D CAMK2B CAMKK2 CAMLG CAMSAP1 CAPN7 CAPZA2 CASP2 CBL CBX5 CCBE1 CCDC125 CCDC144A CCDC43 CCDC47 CCDC71 CCDC85C CCNT1 CCPG1 CCR4 CCR6 CD226 CD302 CD59 CD96 CDC42EP3 CDC73 CDCP1 CDH2 CDH5 CDS1 CDT1 CENPF CEP19 CEP350 CEP55 CHD3 CHMP1B CHRNA1 CHRNB1 CHST12 CHST3 CLCN5 CLDN18 CLIP2 CLN8 CMBL CMTM6 CNIH4 CNKSR3 COG2 COG6 COQ10B CPEB4 CPM CPNE4 CPNE5 CPPED1 CPT1A CREB1 CREB5 CS CSNK1E CSNK1G1 CSRNP3 CTAGE1 CTCF CTDP1 CTNND1 CTSB CUL3 CXADR CXCL10 CXCR2 CXCR5 CYB5A CYB5B CYBRD1 CYLD CYP20A1 CYP2W1 CYP3A5 DBF4 DCAF10 DCTN5 DCUN1D2 DCX DDAH1 DDHD2 DDI2 DDX3X DEGS1 DENND2C DENND5B DGKE DHCR24 DHTKD1 DHX33 DIAPH1 DNAJB9 DNAJC10 DNAJC18 DNAJC19 DNAL1 DNMBP DNPEP DPP8 DPY19L4 DSC1 DSTYK DTL DUSP1 DUSP13B EBF2 EDIL3 EEF1A1 EFHD2 EGLN3 EIF1AD EIF1AX EIF2A EIF4G2 EIF5A2 ELFN1 ELMO2 ELMOD2 EML1 EML4 ENAH ENKUR ENPP1 ENTPD1 ENTPD4 EPB41L1 EPB41L2 EPC1 EPPK1 ERBB4 ERC1 ESCO1 ESF1 ETS1 EXOSC3 FAIM2 FAM117B FAM161B FAM204A FAM217B FANCC FBLIM1 FBXL3 FBXL5 FBXO21 FBXO27 FBXO34 FBXO42 FBXO6 FEM1C FGF1 FHL2 FKBP14 FLG2 FLRT2 FLVCR1 FMN1 FNIP1 FOXJ3 FOXK1 FOXK2 FOXO1 FOXP1 FRMD4A FRMD7 FST FTO FUNDC2 FUT8 FXN FZD4 G3BP1 GABPB1 GABRQ GATAD1 GATAD2B GATC GBP4 GCFC2 GDAP1L1 GDE1 GFOD1 GFPT1 GGCX GK5 GKAP1 GLTP GNAZ GNE GNL1 GNL3L GNPNAT1 GOLGA2 GOLGA8B GOLPH3 GOLPH3L GOSR1 GP2 GPA33 GPBP1L1 GPKOW GPN2 GPR155 GPR26 GPR83 GPRIN3 GRB2 GRID2 GRIN2A GRM3 GRPEL1 GSPT1 GSTM3 GTF2H3 GTF2H5 GTF2I GTF3C3 GTPBP10 GTPBP4 GTPBP8 GUCY1A2 GXYLT2 HAUS2 HDHD2 HECTD3 HES2 HIF1A HILPDA HINFP HIPK2 HLA-E HMGB1 HMGN3 HMMR HNRNPA0 HNRNPA1 HNRNPH1 HNRNPH3 HNRNPUL1 HOXA13 HS3ST1 HSD17B4 HSDL2 HSP90AA1 HSPA5 HUNK HYCC1 IBA57 ICMT IDS IFFO2 IFNAR1 IFT38 IGF2BP1 IGSF3 IL19 IL2RA IL33 INIP INO80D INSL4 INTS4 IPO7 IPO9 IRF6 IRGQ ISY1 ITGA5 ITGBL1 ITSN1 IYD JMY KAT2B KAT7 KATNAL1 KCNB1 KCNC2 KCNJ6 KCNQ5 KCTD10 KDELR1 KDM6A KIAA0319L KIAA0513 KIAA1143 KIAA1549L KIAA1614 KIF1C KIF21A KIF3A KIF4B KIF6 KLF12 KLF7 KLHL15 KLHL3 KLRD1 KPNA2 KPNA5 KRABD2 KREMEN1 LANCL2 LATS1 LCA5 LETM1 LETM2 LETMD1 LGALSL LHFPL2 LIPH LMF1 LMOD3 LMTK2 LPGAT1 LPP LRBA LRG1 LRIG2 LRP12 LRPAP1 LRRC57 LRRC58 LRRC59 LSG1 LTAP1 LYPLA1 LYRM7 LYSET LZTFL1 MACC1 MAFK MAML2 MAML3 MAP1B MAP2K1 MAP3K1 MAP3K7 MAP4K2 MAPK1 MAPKAPK2 MAPKBP1 MAPRE1 MBNL2 MCAM MDM2 MDM4 MEAF6 MED29 MEGF8 METTL21A MEX3C MGAT4A MIB1 MICB MIPOL1 MITD1 MKLN1 MKNK2 MLEC MMP19 MOB1B MOB3B MOB4 MOCOS MPHOSPH8 MRI1 MRPL17 MRPS23 MRPS25 MRRF MSANTD2 MSL2 MSS51 MTAP MTMR4 MTMR9 MTPN MVB12B MYBL1 MYO3B MYO5B MYOZ2 MYPN N4BP1 NAB1 NAPEPLD NAPG NASP NCAM1 NCAPD2 NCF4 NDRG3 NECAB1 NETO2 NF2 NFATC2IP NFIA NHSL1 NIP7 NKD1 NME6 NMNAT1 NMNAT2 NODAL NOLC1 NOM1 NOP2 NPEPPS NPFFR1 NRBP1 NRF1 NRIP1 NRIP3 NSD1 NSUN3 NT5DC3 NUDT4 NUDT5 NUFIP2 NUP210 NUP214 NUP62 NWD1 OLA1 OLR1 OR7D2 ORAI2 ORC2 ORC4 ORC6 ORMDL2 OSBP2 OTUD7B PALM PANK3 PAPPA2 PAQR8 PCDHB4 PCYT1A PDCD2 PDE3A PDE6A PDE7A PDE8A PDP2 PDS5A PFAS PFKFB2 PGAM5 PGPEP1 PHAX PHC1 PHF20 PHF20L1 PHF8 PHKA1 PHLPP2 PIGO PIGP PIK3C2A PIK3C3 PIP4K2A PITPNM3 PIWIL2 PKP2 PLA2G4C PLEKHA1 PLIN3 PNPLA3 PNRC1 POFUT1 POLH POLR1A POLR2D POPDC1 POU4F1 PPM1L PPP1R3B PPP1R3D PPTC7 PRDM4 PRELID2 PREPL PREX1 PREX2 PRKD3 PROM2 PRR11 PRRG4 PSAT1 PSMB2 PSMD10 PSMD12 PTBP3 PTCD3 PTK6 PUM1 PURB PXDC1 PXMP4 PYGO1 QNG1 QPCTL RAB10 RAB11FIP1 RAB21 RAB27A RAB30 RAB3B RAB3C RAB6B RABGAP1L RABGGTB RABIF RABL3 RAD18 RAD23B RALGDS RANBP2 RAPGEF2 RASD2 RBBP5 RBBP9 RBL1 RBM23 RBM27 RBM43 RBM47 RCAN1 RCAN3 RCC2 RDH11 RECQL REL REPS2 RFT1 RGS7 RGS9BP RHBDL2 RHOBTB3 RHOQ RILPL1 RNF11 RNF111 RNF141 RNF144B RNF149 RNF157 RNF168 RNF170 RNF2 RNF40 RPL27A RPL7L1 RPS6KA2 RPS6KA5 RRP8 RSL1D1 RSRC2 RTF1 RUNDC1 RUNX1T1 RWDD1 RYBP SAMD5 SBNO1 SCAMP5 SCD5 SCIMP SCML2 SCN3B SCN4B SEC23IP SEC63 SEMA3A SEMA3E SEMA4D SEPTIN14 SET SETD7 SF3A1 SF3B3 SFPQ SGPP2 SH3BGRL2 SH3BP5 SHANK2 SHROOM4 SIGLEC12 SIK2 SIRPB1 SIRT7 SIX4 SKAP2 SKIDA1 SLC12A4 SLC15A2 SLC16A10 SLC16A12 SLC19A2 SLC1A2 SLC25A42 SLC26A2 SLC2A3 SLC2A6 SLC31A1 SLC35A1 SLC35D1 SLC35E1 SLC35E3 SLC35E4 SLC35G1 SLC38A7 SLC38A9 SLC39A1 SLC44A1 SLC4A7 SLC6A20 SLC6A4 SLC7A1 SLC7A11 SLC7A6 SLC9A7 SLCO1C1 SLCO3A1 SMAD2 SMAD3 SMAD4 SMAD5 SMARCA2 SNAP29 SNTB2 SNX12 SNX22 SOCS2 SORBS2 SOX11 SOX17 SOX4 SP2 SPRY3 SPRY4 SPTLC2 SPTLC3 SRF SRGAP2 SRSF10 SRSF7 SS18L2 SSBP2 SSR3 SSTR2 ST13 ST3GAL1 ST6GALNAC3 STAC2 STIM2 STK17A STX6 SYAP1 SYNC SYNJ2BP SYT4 TAF8 TAOK1 TARBP2 TBC1D16 TBL2 TBX3 TCEANC2 TCF12 TCHHL1 TDRD5 TEF TEP1 TEX261 TFEC TFPI TFRC TGFBR2 TGFBRAP1 THAP2 THAP6 THAP8 TIA1 TIAL1 TIMM50 TIPE1 TLL1 TM4SF1 TMBIM4 TMCO1 TMED10 TMEM120B TMEM168 TMEM192 TMEM25 TMEM33 TMEM50B TMEM74 TMF1 TMOD2 TMOD3 TMPPE TMT1A TNFRSF10B TNFSF14 TNPO1 TNPO2 TNRC6A TNRC6B TOMM20 TOP2A TP53INP2 TPD52 TRAF3IP2 TRAF6 TRAF7 TRAM2 TRAPPC6B TRAT1 TRDMT1 TRDN TRIM2 TRIM33 TRIM37 TRIM4 TRIM65 TRIM68 TRIP11 TRPC5 TSC1 TSC22D2 TSHZ2 TSPAN14 TTLL7 TTYH3 TUBB2B TXLNA TXNIP UACA UBASH3B UBE2B UBE2G1 UBE2K UBE2L3 UBE2R2 UBE2W UBN2 UBXN2B UGCG UGGT1 UGT8 UQCC6 UQCRB UQCRQ USP25 USP34 USP49 UTP6 VAMP1 VHL VNN1 VPS53 VSIG1 WASF1 WDFY3 WDHD1 WDR33 WIPF2 WNK3 WNT7A WNT7B WSB1 XPO5 XPO7 XPOT YAF2 YIPF4 YME1L1 YWHAB ZBED1 ZBTB10 ZBTB33 ZBTB4 ZBTB46 ZBTB8A ZC3H12B ZC3H12C ZCCHC24 ZDHHC21 ZDHHC22 ZDHHC3 ZFAND5 ZFP14 ZFP30 ZFYVE21 ZMAT3 ZMYM2 ZNF101 ZNF148 ZNF154 ZNF207 ZNF248 ZNF264 ZNF268 ZNF280C ZNF320 ZNF366 ZNF37A ZNF426 ZNF431 ZNF449 ZNF460 ZNF473 ZNF485 ZNF500 ZNF507 ZNF548 ZNF551 ZNF554 ZNF557 ZNF585B ZNF618 ZNF623 ZNF629 ZNF662 ZNF682 ZNF699 ZNF708 ZNF766 ZNF81 ZNF813 ZNRF2 ZNRF3 ZSCAN29 ZSCAN30 ZSCAN4 ZSWIM1 ZYG11B
Column: 41598_2025_27270_MOESM1_ESM.xlsx-S6_miR_Targets-Unnamed_22

Genes (946): AAK1 AASDHPPT ABCC9 ABHD15 ABHD18 ABHD2 ABL2 ABLIM1 ABT1 ACAD8 ACAP2 ACER2 ACOT9 ACOX1 ACTG1 ACVR1C ADAM28 ADAMTS4 ADAR ADH5 ADM2 ADO ADPRH AFF3 AFP AGMAT AGO1 AHCYL2 AHR AKAP11 AKAP6 AKIP1 ALDH1A3 ALS2 ANTXR1 ANXA11 AP3M1 AP3M2 API5 APOL1 APOLD1 ARHGEF12 ARHGEF5 ARIH2 ARL10 ARL6IP1 ARPP19 ARRDC3 ASB14 ASCC3 ATCAY ATL1 ATM ATMIN ATP11A ATP13A3 ATP1A2 ATP6AP2 ATP7A ATP9A ATRNL1 ATXN1 ATXN1L ATXN2 AUTS2 AVL9 AZI2 B2M BAALC BCL11B BCL2L14 BCL2L15 BCL7B BFAR BKGD BLMH BLOC1S3 BMS1 BNIP2 BNIP3 BRAT1 BRD2 BRI3BP BRMS1L BROX BTBD7 BTLA BTRC C14orf119 C21orf91 C6orf132 CA13 CACHD1 CACNB1 CACNB4 CACNG8 CALCOCO2 CALD1 CAMK1D CAMK2B CAMKK2 CAMLG CAMSAP1 CAPN7 CAPZA2 CASP2 CBL CBX5 CCBE1 CCDC125 CCDC144A CCDC43 CCDC47 CCDC71 CCDC85C CCNT1 CCPG1 CCR4 CCR6 CD226 CD302 CD59 CD96 CDC42EP3 CDC73 CDCP1 CDH2 CDH5 CDS1 CDT1 CENPF CEP19 CEP350 CEP55 CHD3 CHMP1B CHRNA1 CHRNB1 CHST12 CHST3 CLCN5 CLDN18 CLIP2 CLN8 CMBL CMTM6 CNIH4 CNKSR3 COG2 COG6 COQ10B CPEB4 CPM CPNE4 CPNE5 CPPED1 CPT1A CREB1 CREB5 CS CSNK1E CSNK1G1 CSRNP3 CTAGE1 CTCF CTDP1 CTNND1 CTSB CUL3 CXADR CXCL10 CXCR2 CXCR5 CYB5A CYB5B CYBRD1 CYLD CYP20A1 CYP2W1 CYP3A5 DBF4 DCAF10 DCTN5 DCUN1D2 DCX DDAH1 DDHD2 DDI2 DDX3X DEGS1 DENND2C DENND5B DGKE DHCR24 DHTKD1 DHX33 DIAPH1 DNAJB9 DNAJC10 DNAJC18 DNAJC19 DNAL1 DNMBP DNPEP DPP8 DPY19L4 DSC1 DSTYK DTL DUSP1 EBF2 EDIL3 EEF1A1 EFHD2 EGLN3 EIF1AD EIF1AX EIF2A EIF4G2 EIF5A2 ELFN1 ELMO2 ELMOD2 EML1 EML4 ENAH ENKUR ENPP1 ENTPD1 ENTPD4 EPB41L1 EPB41L2 EPC1 EPPK1 ERBB4 ERC1 ESCO1 ESF1 ETS1 EXOSC3 FAIM2 FAM117B FAM161B FAM204A FAM217B FANCC FBLIM1 FBXL3 FBXL5 FBXO21 FBXO27 FBXO34 FBXO42 FBXO6 FEM1C FGF1 FHL2 FKBP14 FLG2 FLRT2 FLVCR1 FMN1 FNIP1 FOXJ3 FOXK1 FOXK2 FOXO1 FOXP1 FRMD4A FRMD7 FST FTO FUNDC2 FUT8 FXN FZD4 G3BP1 GABPB1 GABRQ GATAD1 GATAD2B GATC GBP4 GCFC2 GDAP1L1 GDE1 GFOD1 GFPT1 GGCX GK5 GKAP1 GLTP GNAZ GNE GNL1 GNL3L GNPNAT1 GOLGA2 GOLGA8B GOLPH3 GOLPH3L GOSR1 GP2 GPA33 GPBP1L1 GPKOW GPN2 GPR155 GPR26 GPR83 GPRIN3 GRB2 GRID2 GRIN2A GRM3 GRPEL1 GSPT1 GSTM3 GTF2H3 GTF2H5 GTF2I GTF3C3 GTPBP10 GTPBP4 GTPBP8 GUCY1A2 GXYLT2 HAUS2 HDHD2 HECTD3 HES2 HIF1A HILPDA HINFP HIPK2 HLA-E HMGB1 HMGN3 HMMR HNRNPA0 HNRNPA1 HNRNPH1 HNRNPH3 HNRNPUL1 HOXA13 HS3ST1 HSD17B4 HSDL2 HSP90AA1 HSPA5 HUNK HYCC1 IBA57 ICMT IDS IFFO2 IFNAR1 IFT38 IGF2BP1 IGSF3 IL19 IL2RA IL33 INIP INO80D INSL4 INTS4 IPO7 IPO9 IRF6 IRGQ ISY1 ITGA5 ITGBL1 ITSN1 IYD JMY KAT2B KAT7 KATNAL1 KCNB1 KCNC2 KCNJ6 KCNQ5 KCTD10 KDELR1 KDM6A KIAA0319L KIAA0513 KIAA1143 KIAA1549L KIAA1614 KIF1C KIF21A KIF3A KIF4B KIF6 KLF12 KLF7 KLHL15 KLHL3 KLRD1 KPNA2 KPNA5 KRABD2 KREMEN1 LANCL2 LATS1 LCA5 LETM1 LETM2 LETMD1 LGALSL LHFPL2 LIPH LMF1 LMOD3 LMTK2 LPGAT1 LPP LRBA LRG1 LRIG2 LRP12 LRPAP1 LRRC57 LRRC58 LRRC59 LSG1 LTAP1 LYPLA1 LYRM7 LYSET LZTFL1 MACC1 MAFK MAML2 MAML3 MAP1B MAP2K1 MAP3K1 MAP3K7 MAP4K2 MAPK1 MAPKAPK2 MAPKBP1 MAPRE1 MBNL2 MCAM MDM2 MDM4 MEAF6 MED29 MEGF8 METTL21A MEX3C MGAT4A MIB1 MICB MIPOL1 MITD1 MKLN1 MKNK2 MLEC MMP19 MOB1B MOB3B MOB4 MOCOS MPHOSPH8 MRI1 MRPL17 MRPS23 MRPS25 MRRF MSANTD2 MSL2 MSS51 MTAP MTMR4 MTMR9 MTPN MVB12B MYBL1 MYO3B MYO5B MYOZ2 MYPN N4BP1 NAB1 NAPEPLD NAPG NASP NCAM1 NCAPD2 NCF4 NDRG3 NECAB1 NETO2 NF2 NFATC2IP NFIA NHSL1 NIP7 NKD1 NME6 NMNAT1 NMNAT2 NODAL NOLC1 NOM1 NOP2 NPEPPS NPFFR1 NRBP1 NRF1 NRIP1 NRIP3 NSD1 NSUN3 NT5DC3 NUDT4 NUDT5 NUFIP2 NUP210 NUP214 NUP62 NWD1 OLA1 OLR1 OR7D2 ORAI2 ORC2 ORC4 ORC6 ORMDL2 OSBP2 OTUD7B PALM PANK3 PAPPA2 PAQR8 PCDHB4 PCYT1A PDCD2 PDE3A PDE6A PDE7A PDE8A PDP2 PDS5A PFAS PFKFB2 PGAM5 PGPEP1 PHAX PHC1 PHF20 PHF20L1 PHF8 PHKA1 PHLPP2 PIGO PIGP PIK3C2A PIK3C3 PIP4K2A PITPNM3 PIWIL2 PKP2 PLA2G4C PLEKHA1 PLIN3 PNPLA3 PNRC1 POFUT1 POLH POLR1A POLR2D POPDC1 POU4F1 PPM1L PPP1R3B PPP1R3D PPTC7 PRDM4 PRELID2 PREPL PREX1 PREX2 PRKD3 PROM2 PRR11 PRRG4 PSAT1 PSMB2 PSMD10 PSMD12 PTBP3 PTCD3 PTK6 PUM1 PURB PXDC1 PXMP4 PYGO1 QNG1 QPCTL RAB10 RAB11FIP1 RAB21 RAB27A RAB30 RAB3B RAB3C RAB6B RABGAP1L RABGGTB RABIF RABL3 RAD18 RAD23B RALGDS RANBP2 RAPGEF2 RASD2 RBBP5 RBBP9 RBL1 RBM23 RBM27 RBM43 RBM47 RCAN1 RCAN3 RCC2 RDH11 RECQL REL REPS2 RFT1 RGS7 RGS9BP RHBDL2 RHOBTB3 RHOQ RILPL1 RNF11 RNF111 RNF141 RNF144B RNF149 RNF157 RNF168 RNF170 RNF2 RNF40 RPL27A RPL7L1 RPS6KA2 RPS6KA5 RRP8 RSL1D1 RSRC2 RTF1 RUNDC1 RUNX1T1 RWDD1 RYBP SAMD5 SBNO1 SCAMP5 SCD5 SCIMP SCML2 SCN3B SCN4B SEC23IP SEC63 SEMA3A SEMA3E SEMA4D SEPTIN14 SET SETD7 SF3A1 SF3B3 SFPQ SGPP2 SH3BGRL2 SH3BP5 SHANK2 SHROOM4 SIGLEC12 SIK2 SIRPB1 SIRT7 SIX4 SKAP2 SKIDA1 SLC12A4 SLC15A2 SLC16A10 SLC16A12 SLC19A2 SLC1A2 SLC25A42 SLC26A2 SLC2A3 SLC2A6 SLC31A1 SLC35A1 SLC35D1 SLC35E1 SLC35E3 SLC35E4 SLC35G1 SLC38A7 SLC38A9 SLC39A1 SLC44A1 SLC4A7 SLC6A20 SLC6A4 SLC7A1 SLC7A11 SLC7A6 SLC9A7 SLCO1C1 SLCO3A1 SMAD2 SMAD3 SMAD4 SMAD5 SMARCA2 SNAP29 SNTB2 SNX12 SNX22 SOCS2 SORBS2 SOX11 SOX17 SOX4 SP2 SPRY3 SPRY4 SPTLC2 SPTLC3 SRF SRGAP2 SRSF10 SRSF7 SS18L2 SSBP2 SSR3 SSTR2 ST13 ST3GAL1 ST6GALNAC3 STAC2 STIM2 STK17A STX6 SYAP1 SYNC SYNJ2BP SYT4 TADA2A TAF8 TAOK1 TARBP2 TBC1D16 TBL2 TBX3 TCEANC2 TCF12 TCHHL1 TDRD5 TEF TEP1 TEX261 TFEC TFPI TFRC TGFBR2 TGFBRAP1 THAP2 THAP6 THAP8 TIA1 TIAL1 TIMM50 TIPE1 TLL1 TM4SF1 TMBIM4 TMCO1 TMED10 TMEM120B TMEM168 TMEM192 TMEM25 TMEM33 TMEM50B TMEM74 TMF1 TMOD2 TMOD3 TMPPE TMT1A TNFRSF10B TNFSF14 TNPO1 TNPO2 TNRC6A TNRC6B TOMM20 TOP2A TP53INP2 TPD52 TRAF3IP2 TRAF6 TRAF7 TRAM2 TRAPPC6B TRAT1 TRDMT1 TRDN TRIM2 TRIM33 TRIM37 TRIM4 TRIM65 TRIM68 TRIP11 TRPC5 TSC1 TSC22D2 TSHZ2 TSPAN14 TTLL7 TTYH3 TUBB2B TXLNA TXNIP UACA UBASH3B UBE2B UBE2G1 UBE2K UBE2L3 UBE2R2 UBE2W UBN2 UBXN2B UGCG UGGT1 UGT8 UQCC6 UQCRB UQCRQ USP25 USP34 USP49 UTP6 VAMP1 VHL VNN1 VPS53 VSIG1 WASF1 WDFY3 WDHD1 WDR33 WIPF2 WNK3 WNT7A WNT7B WSB1 XPO5 XPO7 XPOT YAF2 YIPF4 YME1L1 YWHAB ZBED1 ZBTB10 ZBTB33 ZBTB4 ZBTB46 ZBTB8A ZC3H12B ZC3H12C ZCCHC24 ZDHHC21 ZDHHC22 ZDHHC3 ZFAND5 ZFP14 ZFP30 ZFYVE21 ZMAT3 ZMYM2 ZNF101 ZNF148 ZNF154 ZNF207 ZNF248 ZNF264 ZNF268 ZNF280C ZNF320 ZNF366 ZNF37A ZNF426 ZNF431 ZNF449 ZNF460 ZNF473 ZNF485 ZNF500 ZNF507 ZNF548 ZNF551 ZNF554 ZNF557 ZNF585B ZNF618 ZNF623 ZNF629 ZNF662 ZNF682 ZNF699 ZNF708 ZNF766 ZNF81 ZNF813 ZNRF2 ZNRF3 ZSCAN29 ZSCAN30 ZSCAN4 ZSWIM1 ZYG11B
Column: 41598_2025_27270_MOESM1_ESM.xlsx-S6_miR_Targets-Unnamed_24

Genes (945): AADAT ACER3 ACOT9 ACSL3 ACSL6 ADAM10 ADAM33 ADAMTS3 ADARB1 ADH6 ADIPOR2 ADNP AFAP1 AGO1 AGPAT4 AGPS AGTR1 AGTR2 AK1 AKAP1 AKAP12 AKR1B1 ALG8 ALG9 AMIGO1 AMZ1 ANKH ANKRD52 ANKRD9 ANO4 ANP32A AP5S1 ARHGAP1 ARHGAP26 ARHGEF37 ARHGEF40 ARL10 ARPP19 ARX ASAP1 ASAP2 ASXL1 ASXL2 ATCAY ATF3 ATF6 ATOH8 ATP2B1 ATP6V0E1 ATP6V1C1 ATP8A2 ATRN ATRNL1 ATXN1L B4GALT1 BAAT BACE1 BAG5 BCAT1 BCL11A BCL2 BCL2L11 BCORL1 BDKRB2 BDNF BFAR BIN2 BIVM BLCAP BLOC1S6 BLTP3A BMPR1A BNIP2 BNIP3L BTBD1 BTBD3 BTF3L4 C12orf43 C17orf67 C18orf54 C1QTNF7 C1orf21 C1orf52 C1orf94 C2orf72 C9orf57 CA1 CA5B CACNG8 CADM1 CAMK1D CAMTA1 CANX CARD8 CARHSP1 CAV1 CBX5 CBX6 CC2D1B CCDC120 CCDC142 CCDC59 CCDC88A CCDC90B CCL28 CCSAP CCSER2 CD2BP2 CD300LB CD34 CD4 CD47 CD53 CD69 CD86 CDCP1 CDCP2 CDK14 CDK19 CDKL2 CDPF1 CDRT4 CDS2 CEACAM5 CELF2 CELSR2 CEP170 CEP19 CEP44 CEP97 CGNL1 CHID1 CHODL CHRM3 CHST2 CHTF8 CKAP2L CLCN4 CLDN19 CLEC16A CLMP CLTC CLTCL1 CLVS1 CLYBL CMBL COL12A1 CPEB3 CPM CPN2 CPNE3 CPPED1 CPSF6 CRISPLD2 CSF2RA CSNK1D CSNK2A1 CTAGE9 CTNND2 CTPS2 CTSS CUX1 CYB561 CYB561D2 CYB5D1 CYP27B1 DAAM1 DAB2IP DAGLA DCLK1 DCX DDI2 DDX28 DDX52 DENND2C DERL1 DET1 DFFA DIAPH2 DIDO1 DIRAS1 DIRAS2 DIS3 DISC1 DIXDC1 DLG1 DLG2 DLGAP1 DLX3 DMBX1 DMGDH DNAJC10 DNAJC21 DNMT3B DOK6 DPH3 DPP3 DPY19L3 DR1 DSC3 DSEL DUOXA1 DUSP19 DYNC1LI2 DYRK2 DZIP1 E4F1 EDA EDC3 EFCAB11 EFHC1 EFR3A EGFLAM EGLN3 EID1 EIF2AK4 EIF2B1 EIF3M EIF4B EIF4E3 ELMOD1 EMC1 EMC8 EMCN ENTPD5 EPB41 EPB41L1 EPB41L5 EPG5 EPGN EPS8L2 ERBB3 ERBB4 ERCC4 ERCC6 ERMAP ESRRG ETV1 EXOC8 EYA4 F2RL3 FAF2 FAM107A FAM117B FAM153A FAM204A FAM216B FAM219B FAM53B FAM86B1 FARP1 FAS FBXL7 FBXO27 FBXO32 FBXO40 FEM1A FER FFAR2 FGD4 FKBP15 FKBP9 FLRT2 FLRT3 FMN1 FNDC5 FNTB FOXA1 FOXK1 FOXP1 FRMPD4 FSTL1 FTO FUNDC2 FXN FZD10 GAB1 GABARAPL1 GABRB2 GABRG1 GADD45B GALNT4 GALNT6 GATA6 GCLM GDAP1 GDE1 GEN1 GFPT1 GIMAP8 GIN1 GINS4 GIT1 GJC1 GLIS2 GMFB GNAI3 GNAQ GNS GOSR1 GPHRA GPHRB GPR155 GPR180 GPR26 GPRC5A GPRIN3 GRIK4 GRIN2A GRM1 GSR GSTM3 GTF2H2C GTPBP10 GUF1 GXYLT1 HAPSTR1 HARBI1 HAUS3 HBEGF HCAR1 HCN1 HCN4 HDX HECW2 HES2 HHIP HHLA1 HHLA2 HILPDA HIP1 HIPK3 HLCS HLF HMGCS1 HNF4A HPCAL4 HPS5 HS1BP3 HTT ICOSLG IER3IP1 IFIT3 IGF2BP1 IHH IKBIP IKZF1 IL12B IL18BP IL2RA IL5RA IL6R IL7 INTS6 IPCEF1 IQCE IRAK4 IRF2BP2 IRGQ ISLR2 IVNS1ABP IYD KBTBD6 KCMF1 KCNC1 KCNC4 KCNJ1 KCNJ12 KCNK3 KDM5A KHNYN KIAA0319 KIAA0319L KIAA1549 KIAA1549L KIAA1958 KIF1B KLF12 KLF13 KLF9 KLHL28 KLHL6 KLK2 KLK9 KLRD1 KLRG1 KLRK1 KPNA6 KREMEN1 KRT10 L3MBTL4 LAD1 LAMC2 LAMP5 LARP4B LBH LCLAT1 LDB3 LEMD3 LGALS8 LHFPL2 LHX8 LHX9 LIFR LIMCH1 LIMD1 LIN28A LIPG LITAF LMF2 LMO3 LONRF2 LPP LRP10 LRPAP1 LRRC15 LRRC2 LRRC55 LSM11 LTAP1 LUC7L3 LUZP1 LYPD6 LYRM2 MAB21L3 MACROD2 MAGT1 MAP2 MAP2K7 MAP3K13 MAP3K20 MAPK10 MAPK9 MARVELD1 MAVS MBNL2 MC2R MCM6 MCTP1 MCTP2 MDM4 MED9 MEF2A MEFV METTL4 MFGE8 MGAT1 MICAL3 MLX MLXIP MMACHC MMP16 MNT MOCS1 MON1B MPV17L2 MPZL1 MPZL3 MR1 MRAP2 MRO MRPS14 MRPS25 MRS2 MSI2 MSRB3 MTAP MTCH1 MTCL3 MTHFSD MTMR12 MTMR9 MUC21 MUL1 MXRA7 MYL1 MYO1D N4BP1 N4BP2 NAIP NCAM2 NCBP2 NEMP2 NETO1 NFAM1 NFATC2 NFATC2IP NFYA NHEJ1 NHLH2 NIPAL1 NIPAL3 NIPAL4 NKX6-1 NMBR NME6 NOLC1 NOP14 NPAS4 NPR3 NR3C1 NR3C2 NR6A1 NRBF2 NRCAM NRG1 NSFL1C NSG2 NSRP1 NTNG1 NUCLEOLIN OAS2 ODF2L OLFML2A ONECUT1 ONECUT2 OPA3 OPCML OR51E2 ORC2 ORMDL3 OSGEP OTUB2 PAQR3 PCDHA1 PCDHA10 PCDHA11 PCDHA12 PCDHA13 PCDHA2 PCDHA4 PCDHA5 PCDHA6 PCDHA8 PCDHA9 PCDHAC1 PCDHAC2 PCDHB14 PCGF3 PCGF6 PCLO PCMTD1 PCNP PDAP1 PDCD1LG2 PDE1A PDE1C PDE4C PDE4DIP PDE7A PDZD7 PEAK1 PELO PEX11A PEX5L PFDN1 PGF PGPEP1 PHAX PIGM PIGN PIGO PIGV PIK3C3 PITPNA PITPNM3 PIWIL2 PKIA PKP1 PLCB4 PLEKHG4B PLEKHG7 PLEKHM3 PLSCR1 PM20D2 PMFBP1 PNKD PNMA5 POGK POLI POM121 POTEG POU2F1 PPA2 PPAT PPHLN1 PPIC PPIL6 PPP1R3B PPP2CA PPP2R3A PPP3CA PPP3CB PRDM2 PRELID2 PRELP PRICKLE2 PRIMA1 PRKACB PRKAR2A PRKCB PRKD1 PRLR PRP4K PRR11 PSD3 PSME3 PSME4 PSMF1 PTBP3 PTCHD1 PTDSS1 PTGS1 PTPMT1 PTPN2 PTPN3 PTPRB PTPRF PTPRZ1 PUSL1 PXDN PYGO1 PYROXD1 QNG1 QSOX1 RAB11FIP2 RAB11FIP4 RAB27B RAB3C RAB3D RAB3GAP2 RAB4B RAB5B RAD1 RAD52 RALGAPB RALGPS1 RAPGEF2 RASSF6 RBBP5 RBBP9 RBM3 RBM33 RBM39 RBM48 RBM7 RBMS2 RBPMS RC3H1 RC3H2 RD3 RELT RGL1 RGS1 RGS11 RGS3 RHBDF2 RHO RIC3 RIMS4 RMND5A RNF103 RNF141 RNF150 RNF152 RNF182 RNF207 RNFT2 ROCK1 RPP14 RPS6KB1 RPTOR RREB1 RRP7A RSPRY1 RTN2 SACK1G SAMD4A SAMD8 SCGB2A2 SCN2B SELENOT SEMA3G SEMA4F SEPTIN11 SEPTIN8 SERTM1 SESN3 SETD7 SFMBT2 SFN SFXN5 SGMS2 SH3BGRL2 SHANK2 SHH SHROOM4 SIGLEC8 SIN3A SIRT1 SKA1 SLAMF1 SLC10A2 SLC18A2 SLC19A3 SLC22A2 SLC25A43 SLC25A53 SLC26A4 SLC2A1 SLC30A8 SLC35A3 SLC35B3 SLC35D4 SLC35E1 SLC35E2B SLC37A2 SLC39A14 SLC7A1 SLC7A11 SLC7A6 SLFN5 SLITRK4 SLK SLX4IP SMAD4 SMAD9 SMARCA5 SMG7 SMPD3 SMURF1 SMURF2 SNAP29 SNX2 SNX32 SOAT1 SOCS6 SORBS1 SORL1 SOST SOX11 SOX6 SOX9 SP6 SPAG9 SPATA13 SPATA17 SPATS2 SPATS2L SPDYA SPECC1L SPIRE1 SPOPL SPRED1 SPTLC1 SQSTM1 SRCIN1 SRGAP3 SRPX2 SRRM4 SRSF10 SSH2 SSR1 SSX4 SSX4B ST18 ST6GALNAC3 STAC2 STARD4 STK16 STT3B STX11 STX5 SUPT16H SV2C SYNGR3 SYNJ2BP SYT13 SYT2 SYT7 TADA2B TAOK1 TBC1D12 TBC1D9 TBL3 TBPL1 TCF7L1 TCTA TFCP2 TFDP2 TFPI THAP6 THRB THUMPD1 TIGIT TIMM23 TIMM50 TJP1 TLR6 TM4SF18 TM9SF4 TMC3 TMC5 TMED5 TMED8 TMEM120B TMEM127 TMEM132B TMEM154 TMEM164 TMEM184C TMEM200B TMEM33 TMEM40 TMEM74 TMEM87B TMEM8B TMEM98 TMOD2 TNFAIP1 TNFRSF1B TNFSF10 TNFSF15 TNFSF8 TNIP1 TNRC6B TOX TPD52L3 TPM1 TPMT TRAM2 TRAT1 TRIM22 TRIM39 TRIM9 TRIOBP TRIP11 TRIP13 TSLIG1 TSPAN5 TSPYL4 TSR1 TTBK1 TTC39A TTF2 TTPA TTPAL TUB TXLNB U2SURP UBA3 UBE2D1 UBE2V2 UBE2W UBIAD1 UBXN2B UGT3A1 UHMK1 UNC119 USP18 USP45 VAMP4 VASH1 VGLL1 VHL VOPP1 VPS35 VPS53 WDPCP WDR33 WDR55 WDR6 WIPF3 WSB2 XCR1 XIAP XKR4 XRN1 XRRA1 YIPF4 YLPM1 YME1L1 YY1 ZBED3 ZBTB10 ZBTB4 ZBTB40 ZC3H12B ZC3H4 ZC3H8 ZDHHC22 ZEB1 ZFP41 ZFP82 ZFYVE27 ZHX3 ZKSCAN1 ZKSCAN2 ZMAT4 ZMIZ2 ZMYM2 ZNF101 ZNF114 ZNF143 ZNF182 ZNF185 ZNF202 ZNF25 ZNF268 ZNF275 ZNF280C ZNF285 ZNF320 ZNF33A ZNF33B ZNF37A ZNF398 ZNF425 ZNF440 ZNF445 ZNF468 ZNF470 ZNF471 ZNF485 ZNF500 ZNF516 ZNF526 ZNF546 ZNF555 ZNF562 ZNF585A ZNF587 ZNF618 ZNF641 ZNF644 ZNF652 ZNF667 ZNF677 ZNF70 ZNF704 ZNF765 ZNF791 ZNF81 ZNF813 ZNF831
Column: 41598_2025_27270_MOESM1_ESM.xlsx-S6_miR_Targets-Unnamed_33

Paper: PMC12678406 (part 1 of 3)
